Paper: PMC8959652
Gene lists read by software from the paper's tables and supplementary files (Rummagene). Names were converted to human gene symbols, whatever the organism studied; row order is not kept.

Column: fonc-12-830420.nxml--Downstream_Target_Gene
Caption: overexpression of CCL-18 restores the proliferative effect of miR-484 on GC cells (35) ( **Table 3**)  The role of miR-484 in Cancerous DiseasesCCL-18KLF12CD137LTUSC5SAMD9TBL1XYAPPSMG1ZEB1Apaf-1OLA1KLF4CDAMMP14HNF1AZEB1SMAD2MAP2
Genes (19): BCL2L13, CDA, HSF1, KLF12, KLF4, MAGI1, MAP2, MMP14, NOS3, OLA1, PCDH19, PSMG1, SAMD9, SMAD7, TNFSF9, TRARG1, VEGFB, YAP1, ZEB1

Column: fonc-12-830420.nxml--Target_gene
Genes (12): CDA, KLF12, KLF4, MAP2, MMP14, OLA1, PSMG1, SAMD9, TNFSF9, TRARG1, YAP1, ZEB1
